Paper: PMC6942441
Gene lists read by software from the paper's tables and supplementary files (Rummagene). Names were converted to human gene symbols, whatever the organism studied; row order is not kept.

Column: CAS-111-209-s007.xlsx-Sheet1-Supplementary_Table_S2_Genes_that_were_highly_correlated_to_CCL5_in_the_network_analysis_using_cBioPortal_http_www_cbioportal_org
Caption: positive link between CCL5 and GNB4, GNGT1, GRK6, Myc, and MAX (Figure 5; Table **S2**)  Click here for additional data file
Genes (12): GNGT1, APP, GRK6, GNB2, MYC, LPAR2, GNA11, GNB4, OPRL1, SDC4, GNG13, MAX
